Paper: PMC9427940
Source: Rummagene, which extracts columns of genes from supplementary tables. Genes are given as human symbols even where the study used another organism, and not in the table's order.

Column: 41467_2022_32009_MOESM4_ESM.xlsx-Supplementary_Data_1-Gene; 41467_2022_32009_MOESM4_ESM.xlsx-Supplementary_Data_2-Gene
Caption: provided evidence of pathogenicity, there were 244 (96.4%) missense variants, 7 (2.8%) synonymous variants, **1**  Supplementary Data 1-2
Genes (10): APOB, GCK, HNF1A, HNF1B, HNF4A, KCNH2, KCNQ1, LDLR, PCSK9, SCN5A
